Paper: PMC9882296 (part 2 of 2)
Gene lists read by software from the paper's tables and supplementary files (Rummagene). Names were converted to human gene symbols, whatever the organism studied; row order is not kept.

Column: media-4.xlsx-Mito-TurboID-CHX-Gene
Caption: were performed in triplicates in HEK293T cells. All MS data can be found in **Table S3**
Genes (1318): TEX10 MASTL LPCAT1 MRPS11 IRS4 RPL35 XIAP EPS15 PSMC3 RPS11 ATIC COPG1 RPS27 LETM1 AGFG1 RPA3 RPL8 PHF6 ACOT9 HSPE1 SCO1 TST CTBP2 ACTC1 SLC25A11 YARS2 AHNAK NADK2 ASCC3 SUMO3 IARS2 RBM17 SNX2 TAMM41 AK4 RPL4 TRMT2B GSK3B DIAPH1 GNB1 CEBPZ NOL6 KRT36 PSMC1 HSPD1 SLC25A3 RPL31 AMPD2 DARS2 UBE4A DUT NOA1 DHRS7B HNRNPH1 GLS NNT DLST EXOC8 LAS1L ECHS1 PCCB ZZZ3 ATP5PB DYNC1LI1 UMPS EIF3M THEM4 DDX52 MTCH1 HACD3 CHERP COX5A PPP1R7 RPS14 SRSF1 RACK1 PTBP1 CNN3 RPL21 PRDX4 SLC27A4 ERCC6L MOCS1 ALAS1 PSMD14 RPS6 TFAM PSMD3 SFN EIF4G1 SEC23IP NDUFA2 PYCR2 SNRPG ECI2 TRMT61B SLC1A5 PNO1 RARS2 RPS29 PDK2 H3C1 STAG2 PDHB TAGLN2 RPL37A SERPINH1 ANXA2 TIMM44 KRT75 EIF3E MRPL41 EFL1 KRT1 RAB5C SMC3 DNLZ RAB14 SCAMP3 SYMPK RSL1D1 SEC61A1 ZYX SEC63 DCXR RBFA DDX39A PDCD6IP HSP90AA1 ATP5MF RAB11FIP5 PDIA6 RPUSD4 ECHDC1 MB21D2 RAB2A STT3A CHORDC1 RANBP2 KRT2 MYBBP1A HSPA4L FLG ATXN2L C1QBP TRIM28 DBT ABRAXAS2 GPATCH1 TOMM22 MRPL3 RPL38 MRPS35 QRSL1 MRPL21 SLC25A4 PRIM1 RPS3 ABCB7 OXNAD1 GTF2I UQCRC2 RPS20 MSRB2 RPN2 TRMT10C ABCB10 SNRPF GTPBP3 RHOC CDK2 CSNK2B TSPO DNAJA1 CCAR2 TEFM PRDX1 SNRPD1 PAM16 CPT2 HADH EPB41L2 ASNS RNH1 GEMIN5 CUL4B U2AF2 TUBB DSG1 CSNK2A1 GLRX5 COQ3 MARS2 SRPRB GSTK1 UPF1 EEF2 SLC25A13 DUS2 LYRM2 STIP1 BABAM2 SFXN1 UAP1 HNRNPH2 TOP3A CORO7 KRT77 PDP1 OGA MCCC1 YTHDC2 RPS6KB1 ACAD10 XRCC5 CARS2 SRP72 HDAC2 AP3B1 CMTR1 PSMD6 VPS35 SLC2A1 AFDN MRPS2 SDE2 KIFBP PCBP2 NUBP2 RPS15A EFTUD2 VKORC1 AARS2 HBB CHTOP KPNA6 TJP1 ALDH1L2 PC HNRNPC PCK2 CKB ZFP91 EIF1AX PRPF8 DDX18 SPART PRMT1 SPAG9 KHSRP PRKACA H4C1 RFC5 TBCE PSMD1 SUCLA2 FDX1 EIF3A BCS1L PICALM TALDO1 PYCR1 LTA4H ACTBL2 FKBP4 MRPL9 NDUFS1 FLII IPO4 NT5DC3 IDH3G TRAP1 TBL2 MAP1B RAB10 OXLD1 SLC75A1 FLNA RPL18 MED15 XPO1 TARDBP HSD17B12 MRPS28 QTRT2 SDHAF3 RPSA SERPINB12 ARFGAP1 EEF1A2 HCFC1 HNRNPD RPL23 FERMT2 RAB11FIP2 GADD45GIP1 ATP5IF1 KRT85 TWNK PLAA CTTN PRKCD ORC3 PKM LIAS DPYSL3 EIF3B XRCC6 RPL7A LYRM7 NUP205 ARF4 YWHAZ RPS28 RUVBL1 GMPS DSP HRNR SF3B2 POLG KTN1 CYFIP1 GRPEL1 EEF1A1 VDAC1 EEF1B2 FHL1 ARCN1 SBDS RPL36AL TFB2M DARS1 HSPA9 DHX15 RAP1B ANAPC1 SMC2 CCT3 AKAP12 SDHA PRDX5 TTF2 USP5 RAB3GAP2 KRT10 PCNA RAB5A DHX38 PCNP NDUFV1 SEC24B KRT14 EIF3L DGUOK CC2D1A LBR SF1 RPP30 RPS9 MTERF3 TUBA1A RPL15 MRPS25 KRT7 GNAI3 HNRNPH3 USP14 ACACA MRPL10 NFS1 RECQL DNAJC11 GIGYF2 EIF5A ECH1 PATL1 PFKL XPOT ECSIT DYNC1H1 RPL36 PUS1 ACAD9 RTRAF PDS5A BRCA1 TMED10 PDHA1 LYPLA2 RPL12 STXBP2 LARP1 COG1 G3BP1 EPS15L1 TKT MRS2 ATP5F1A HSD17B4 EDC4 RPS12 CSE1L GUF1 RPL10A THG1L GART POLR3A AIMP1 TCP1 FASTKD5 SRP14 CYB5R3 NUDT8 HNRNPL AK2 RCC1 HNRNPA0 CDK1 SCRIB KRT78 ATP11C AAAS ACOT1 PRDX3 TMA7 TRIP12 KPNA2 MRPL30 MCM3 MSH6 MTNAP1 GANAB SRPRA RP9 HSPA8 SRP54 NDUFS2 RPS27A NARS1 AHCY AP2M1 NCAPD2 BANF1 PRSS2 PFKP TACO1 TARS1 DHX36 RPRD2 EXOSC10 FARSB PSPC1 SNRPE HBS1L GTPBP10 DHX30 MAP2K2 MRPS5 NUFIP2 KGD4 TSFM ABCD3 LRPPRC SAFB CSNK1A1 SMC4 HSP90B1 PARK7 ATPAF2 TIMM50 NAT10 DIS3 SEC24A RPL10 LYPLAL1 SYNRG THNSL1 HK2 PYGL RPS13 IDH2 PPIA KIF11 PKN3 CLPP AASDHPPT PDPR LDHB EIF3G COX11 EIF5 ACOT2 DLD WRNIP1 MSH3 MRPL58 ZRANB2 BCLAF1 PSMD2 ATAD3A MTPAP ZNFX1 CTU2 FBL GCLM KRT9 RPA2 AAK1 FTSJ3 HSPA4 UBAP2 MRPL35 COPG2 RPAP3 DDX46 FAM114A2 AK6 SLC16A1 ATP5MG USP39 MRI1 IDH3B PPTC7 MCM4 CAPZB RAB11A OTUB1 SACM1L S100A9 CKAP5 TRIT1 SLC3A2 XRN1 WARS2 PDSS2 HNRNPK TNPO3 CCT7 CPS1 CBR1 DPM1 NUP85 NUDT5 THRAP3 XPNPEP3 HELLS RPL11 ANXA5 G6PD HAL MGA RPLP0 SF3B3 SMC1A AMOT RBM25 FARSA LRRC59 NUDC COPB1 EPRS1 MRPS31 CSK GLUD1 PSMC5 IGF2BP2 H1-2 SUPT16H MRPS34 UBAP2L SNAP29 MTHFD1L EIF3D STK39 HYOU1 PARP1 VARS1 H2BC12 RHEB ESYT1 MRPS17 IARS1 RAB5B ZFYVE16 TMEM33 EMC1 ENO1 NT5DC2 NDUFA9 OSBPL8 MRRF C8orf82 CPOX MTA3 CDIPT NMT1 CEP170 RAC2 COPZ1 FECH GAPVD1 PLK1 MRM3 MATR3 AGPS MRPS9 MRPL20 PRPF3 USP10 GFPT1 NCAPG BIRC6 MRPS30 UCK2 KPLCE PRDX6 PELO POLRMT TBC1D15 CCT2 JPT2 LAP3 TCOF1 L2HGDH ARG1 CANX RPL34 EPB41L3 DSC1 COX5B ALDH4A1 H1-4 DNAJA3 ISCU MRPS23 TUBA4A MTRF1L MRPL4 SMARCD3 H2BC11 TXN DDX19A DDX42 PMPCA ACTR3 FASTKD2 TMEM41B MRPL1 MYO6 S100A14 SLK RPL26 OGDH SENP3 MRPL16 CDC5L SYNCRIP MRPS26 RBM10 MRPL22 MRPL44 WARS1 TMEM65 MTREX FANCI RPL19 CCT4 HSDL2 DDX20 AASS NUP107 RPL22 MRPS24 PNPT1 TUBB2B CLYBL MRPS27 RANGAP1 DDX19B GCN1 CFL1 CCT6A RAB1B ALDH2 RPLP1 CAND1 HACL2 PRSS1 PITRM1 MCM2 XAB2 NDUFS6 PDSS1 ATP5F1B XPO5 ADSS2 KLK14 MMS19 MRPL45 PGAM5 USP15 COX4I1 EIF4E NDUFS8 SPCS2 CAP1 XPO7 SRSF10 BCAS3 AP2A2 CFAP20 HADHA GDI2 PDE12 BUB3 CLPB DNM2 PRPF4 PPP1CC RPL23A BRCC3 SEC23A DDX3X RPS2 ETF1 ERH ERAL1 UBE2O PLXNA2 SRSF3 TP53RK S100A8 TUBGCP2 WDR36 ATP6V0D1 PES1 LAMTOR1 TXN2 CHUK USP7 GFM1 TMPO SLC25A6 SLC25A1 RPS23 ACADM JUP LUC7L2 CARM1 ATP1A1 CSDE1 EIF2AK2 ZC3H15 H2AC21 IBA57 NME2 NME4 MCM6 MTA2 NDUFS7 NUP155 PRPF31 SLC30A9 PTCD1 AK3 NEK1 MRE11 RNF121 MOB4 PGD FXR1 NAMPT PPIB FLAD1 ELAC2 SLC25A10 UQCRFS1 INTS13 KARS1 SND1 KDM3B NDUFA12 AARS1 YTHDF2 ADD1 NAA15 CHMP4B RPS18 TCERG1 PSMD11 GTF3C3 SNRPA1 HNRNPA3 RPL35A RPS24 AFG1L GCDH KCTD12 TARS2 RBM14 SYTL4 RPL7 EIF3CL RPL24 HNRNPR PCBP1 LRRC40 CEP350 PDLIM1 RPL28 RTN4 HECTD1 HUWE1 SUCLG2 HARS1 MRPL19 COPA INCENP PTCD3 EHBP1 HMGB1 FMC1 ALDH18A1 CHD4 RTCA RPS26 PAK2 MAPRE2 MRPS10 PRKDC HNRNPA2B1 AIFM1 RPS16 EIF3I LARS1 SELENOO RPS8 H2AC6 NMD3 ELP1 ZNF281 RAB1A FASTKD4 PMS1 CAD CD2AP ZC3HAV1L SART1 NCAPH H2AC11 H3C15 SNRPD2 NDUFS3 HNRNPF SERBP1 MRPL40 CORO1C PIK3C2A ME2 NKRF RPL18A PFAS MRPL46 IPO9 DRG1 MRPL48 NDUFAF4 EIF4G3 ADAR EIF2D SPATA2 PRPS1 EMD CLUH DHX29 PA2G4 TTK PDE5A TRMT11 CS ETFRF1 RBM39 ALB LOC102724594 NDUFAF5 AHCYL1 ATP5F1C RUVBL2 RAB21 ATXN10 SNRPB SPRYD4 TBL3 FOXRED1 LSM4 IPO8 KRT71 HNRNPA1 APRT SPG7 CACYBP ZC3HAV1 STOML2 MCCC2 YME1L1 MRPS14 TMLHE RPL27 PAICS GAPDH ACTB DCPH1 RBBP7 HSD17B10 MAT2A DDOST EIF2S1 ADRM1 HSPH1 ZC3H14 OAT RPS7 SDR39U1 ATP5PO VPS26A NCLN APEX1 RPL5 JPT1 SUGP2 HSPA1A PPP2CB CTPS1 ATP2A2 CPSF3 SF3B1 RPA1 DHX9 HIBCH RPS4X AP3D1 NUP98 ANGEL2 GGA1 AKR7A2 ACIN1 SLIRP FSCN1 SSRP1 EEF1G KPNA3 MRPS22 TRIP13 HSP90AB1 IGF2BP1 RAB3GAP1 CRYZ KRT6B S100A7 RNPEP CNDP2 BPNT1 DCD NDUFA10 SMCHD1 VWA8 ABCF1 NPEPPS RPN1 HINT2 PRPF6 EIF4G2 UNG MMAB ACAT2 ZNF326 DDX5 PGK1 DPYSL2 RARS1 OLA1 KIF5B MRPS18B EARS2 PGM2 DNM1L NQO1 TRIM25 ALDH1B1 VDAC3 RPS6KA3 TUBB4B POLG2 DYNLL1 KRT16 PSME3 FAF2 NUP133 YWHAQ RPL9 MICU2 RPL14 MRPL24 HDHD5 STIM1 ACTG1 NARS2 NUP50 RPL32 RPL30 SSBP1 POLDIP2 ACSL3 SRM ACO2 SRSF7 MACROH2A1 MRPS18C ALDH6A1 GATC SLTM ILF3 PDK3 PHGDH TIGAR TRMT1L NDUFAF7 IGF2BP3 ABCE1 LONP1 NCCRP1 ETFA PMPCB RBMX RAN SRSF11 IGBP1 MTHFD1 RPS25 HK1 TRMT1 MYH9 IQCB1 NDUFAF2 NSUN2 IPO5 RPL13A ABHD10 OXCT1 ILKAP CDC73 PREPL TLN1 PCCA SSR4 BAZ1B ARG2 TRUB1 NIPSNAP2 PRPS2 TOP1 CLINT1 ARL2 EIF4B SNRNP70 MCMBP MTHFD2 LRP2 SUPV3L1 ANKRD17 TECR VIM PPA2 SRSF6 RAB7A RO60 AGK AFG3L2 FUS ELAVL1 CLTC EIF2S3 CHAMP1 POLA1 MED24 ATPAF1 NIPSNAP1 PGAM1 EEF1D SRRM2 PUF60 STK4 RPS10 MRPL12 PSMC4 IMPDH2 MRPL39 PSMD12 AHSA1 NUP160 DHX40 H3-3A DECR1 RPL6 TNPO1 PKN2 RPL39 MAP4 SHC1 MRPS16 TSR1 SFPQ ATP6V1A CTSD SYAP1 RPS15 PRORP PPP1R2 HAUS6 DDX6 NUDT9 ACOT7 MRPL37 RPL29 MRPS15 LDHA ABCF2 RPL3 SHMT2 SNX6 TUBA1C ACLY SURF4 WIPI2 ATP6V1H GSPT1 MDH2 GSPT2 DYNLT1 VDAC2 U2SURP GATB GNL3 VARS2 DMAC2L PDHX API5 TIPRL CLPX MCM5 RDH11 RAB8A FLG2 RPS3A DDX47 MRPS7 SCYL1 ZNF148 HDLBP SLC25A5 MRPL32 TBC1D4 XRN2 CDK5RAP1 UQCRC1 ANAPC7 DDX50 EIF3F EIF2B1 MRPL54 HNRNPU PNPLA8 OCRL GNB2 SMARCA5 SNRNP200 GNAS IPO7 RPL17 PAPSS1 PTPMT1 PHB1 NAA10 MSH2 RPL13 DDX21 NASP NSUN3 NDUFA5 TTLL12 SRP68 STAMBPL1 TMEM263 RBM15 SAFB2 SDHB NUP153 KANK1 ALDH7A1 DCTN1 METTL17 ACAT1 ETFB EZR CCT8 ILF2 ACADSB CDK5 FASN TDP2 NSDHL PDK1 CMAS IQGAP1 CAMK2D DRG2 BAZ1A CYC1 KRT84 SUCLG1 EIF4A3 NDC1 DLAT NUP93 SNRPD3 RPL27A MRPL50 HNRNPM FDPS DDX17 MTRF1 NPM1 KPRP GLO1 PPIF OXSM KRT5 FAM120A SSR3 MRPL28 ACTR1A NUP214 BLMH NCKAP5 COPB2 MBD3 HAT1 GLRX2 YAP1 IDH3A RPS17 DOCK7 MTR EIF4A1 LARS2 GRSF1 PRPF40A NONO HADHB STMN3 MRPL15 NCKAP1 CSTF2 POP4 NAP1L4 VCP LIG3 ETV5 KPNB1 NOC2L ARF3 TUBB8 NUCLEOLIN EDC3 AUH CDC123 CAT MRPL55 COQ8A SPCS3 TUBB6 ATAD3B DAP3 RPLP2 MGME1 LIMD1 CCT5 PSMC2 CAPZA2 MTIF2 NDUFB4 SHB MTO1 DDX39B RPS5 CBX6 TGM3 ARF5 MTERF4 UBR5 PHB2 PABPC1 HEATR3 USP9X PKN1 CDC37 MCM7 PFKM PKP1 HEATR1 NXF1 GTF3C1 ZW10 PUS7 MRPL47 NAP1L1 NDUFB9 NDUFV2

Column: media-4.xlsx-Mito-Cys-LoC-optimization-gene
Caption: were performed in triplicates in HEK293T cells. All MS data can be found in **Table S3**
Genes (983): DDX1 DHCR7 ATP2A2 GDI2 VCL DHX15 DPYSL5 STAU1 TRMT10C ADSL DECR1 GTPBP10 KPNA6 SUCLG1 VTA1 RCC1L ATP5F1A HSPD1 TFAM RPS2 EIF3D PDLIM1 CTTN PFN1 MRM3 CAMK2D CDK4 SLC30A9 TUBA1B TLN1 ALAS1 SNRPD2 SNX3 ANAPC7 RUVBL1 MRPL37 SCFD1 PRKCI EXOSC10 DYNLL1 ANP32B INTS13 PC PREPL CPOX PGK1 SRSF4 HSPA14 SART3 THUMPD3 EXOC5 ASNS SNRPD3 RPRD2 PES1 PFKL DDX39B ACADVL SF1 CEBPZ FLNA GNB1 RACK1 STIP1 TOP2A MSRB2 CNN3 CKB TMEM33 HSP90B1 GTF3C4 KHSRP MRPL47 MGME1 LTA4H SRPRB SAFB BAZ1A EIF3I PPP2R1A FERMT2 HLCS COMMD4 RBM17 WARS2 VPS35 SLC1A5 NUCLEOLIN ACOT7 ENO1 AFDN HNRNPK NDUFS2 PSMD3 GTF2I YWHAH HSPH1 HADHB ATP1A1 RPL3 NSUN2 SLC25A13 SEC23A NUDCD2 NUDT8 PCNA NDUFS6 IPO5 POLA2 MRPL15 MRPL58 FECH LAP3 GOT2 EIF3L GANAB CACYBP MYO6 ORC3 RPL7 NDUFA10 TYMS CCT3 TSPO MARS2 DVL2 MRPL35 SYMPK USP10 RPL34 CSDE1 RPS21 MICOS13 PRMT5 PKN1 MRE11 DHX30 NDUFV1 SORD ZFYVE16 MYL6B RAC1 PPIF IARS1 GART CLPB RPA1 CNP FHL1 TBL1X ELP1 TRMT1L PUF60 EMC1 NUP133 FAF2 FAHD2B LYPLAL1 GNL3 DBT RPN2 AGK COPG1 RPN1 NOP2 CEP350 VCP NUDC RARS1 TACC3 FARSA FASTKD4 SRRM2 NECTIN2 GNAI3 XRCC5 BRIX1 BPNT1 NOP56 TUBB8 PSMC5 U2AF2 SMARCA5 THOC2 STRBP AP2A2 DSG2 CCT5 RIF1 IGF2R AP3M1 MIF MCU TCP1 HSDL2 PIK3C2A DOCK7 HNRNPL NUTF2 ACTN4 HSPA4 ATPAF2 ZC3H14 SFPQ ALDH7A1 SRP68 MAP2K1 ANAPC1 OCIAD1 TUBB1 NUP214 GFPT1 EIF3B KPNB1 AFG3L2 CDC37 SUGP2 SUPT16H UQCRC1 NUMA1 EIF4E HNRNPC IPO7 HK2 RAB18 TPP2 BANF1 PRPF4 ECHS1 GMPS PCK2 MPG UBE2O PRPF38A AP2A1 ACTB MRPS11 NSA2 PPP1R10 ZRANB2 NUP153 SNRPF AIMP2 EFTUD2 DNAJC7 STAG2 RPS12 HSD17B10 BCS1L RFC2 PLEC DDX17 ILKAP DSG1 RAN MCMBP ECD RCC1 SAMM50 MAP4 DLAT RPL18 XPNPEP3 DDX46 RPL8 OXSM ISCU CTNND1 UAP1 UBA2 DNLZ CCT6A PIGR SYNRG MAT2A PMPCB NDUFAF1 SFXN1 RPS15A MTRF1 NIPSNAP2 CHERP TARS1 ISCA2 GTF3C1 KRT10 NSDHL PEBP1 TOP2B AP3D1 PTGES3 ARCN1 UGDH TIMM44 JPT2 NSF HCFC1 SSB PRIM1 FLNB YARS1 PSMC2 CLTC CWC27 CC2D1A SMARCC2 RPS16 RPL4 KRT14 DLST GFM1 MCM3 AASS CEP170 INCENP DNAJA3 RPL27A EPB41L2 HSD17B4 QNG1 ATXN10 ZW10 AHSA1 SNRNP200 EIF2B5 SDHA IVNS1ABP CFL1 RFC5 PDHB RPLP0 SH3GL1 FUBP1 MTA1 USP14 TTLL12 PA2G4 NUP98 KPRP SRP9 ATXN2L HMGB1 USP5 LSG1 CORO7 IPO9 HSPA9 HADHA ECI2 PTCD1 SAR1A MOB4 CCAR2 ATP5PD GRSF1 RBM39 PDCD11 NME2 MDH1 ACOT2 KCTD12 TMPO PSMD6 DAP3 SF3B1 EDC3 XIRP1 VDAC1 FDX1 ZC3HAV1 AARS2 COMT TEX264 RNMT NUBP2 HIBCH MTHFD1L PLS3 RPS3A LETM1 NUP85 COPA HMGCS1 HNRNPM USP48 ATPAF1 RPL32 MGA RPSA LYPLA2 DDX39A PRPS1 NUP155 SLC25A10 STEEP1 RPS28 MRPS17 MRPL27 ABCE1 EIF2S3 DDX42 RPL11 SMC1A PFAS ACTR1A SCRIB CYC1 DYNC1LI2 PSMC1 TDP2 ADAR HSDL1 PSMD13 HARS2 SMAD2 GAPDHS ANKRD17 RRM1 STT3B RECQL SYTL4 GNL3L MTCH2 PDSS1 PDE12 RPL22 KARS1 MRPL20 EIF2B1 SLC3A2 MRPL44 FDXR SSRP1 MAP1B VIM ARPC1B IGF2BP1 NDUFAB1 DPYSL2 RAP1B RPS27 FBL RPP30 SUCLA2 SPRYD4 STUB1 IDH3B HNRNPA3 XAB2 UQCRC2 SMPD4 NCAPG AGPS SND1 PPIB GTPBP4 ARG2 PRDX4 GNB2 BCKDHB MRPL50 GSTP1 ABCF2 UNC45A NAA15 SF3A3 TIPRL GLO1 SPART RABGGTB MCM5 EXOSC9 EEF1A1 NAP1L1 DCTN1 ATIC ACAD9 SUGT1 SPRR1B TM4SF4 NCAPH BCCIP RHOA RPL30 SHMT2 RAB21 ACAT2 MRPL39 NAA10 STXBP2 FEN1 PNPT1 FSCN1 PRPF8 CRYZ NXF1 SKA3 TNPO1 MCM4 YWHAQ LOC102724594 PPP2CA HDGF HNRNPUL1 DLD ARIH1 LDHB UMPS FKBP4 EIF5B NUP93 MRPS22 DRG1 CNOT12 SAFB2 DARS1 CPNE3 CTPS1 HSD17B11 PPP1CC PHF10 EEF1G SLC39A14 KPNA2 MCCC1 ARF4 LPCAT1 BCLAF1 CORO1C MRPL46 DHX9 VDAC2 SURF4 GATD1 PEAK1 CCT2 KRT1 PITRM1 ROCK2 RUVBL2 TSN MGST1 ETFA GTPBP3 TOPBP1 EIF2S1 ETF1 RPS17 CBX5 NDUFV2 FDPS PRPF6 DDX54 DDX10 LONP1 PRPF3 PRKCD HDLBP KPNA3 ZNF502 TBC1D4 PTCD3 CAPN2 SUPV3L1 ADSS2 TACO1 NUDT5 CLUH PSMD2 PCCB U2SURP RPAP3 EIF3CL CAPZA1 COQ3 CLIC1 LIMS1 RPS6KA1 CDK5RAP1 ELAC2 PGAM1 CBR1 MIS18A DYNC1H1 PRKD1 TSFM NDUFAF7 HDAC1 APEX1 MRPL32 FASN GCN1 FPGS ALDH6A1 TAGLN2 RBM14 DDX6 ALDH18A1 RSL1D1 CENPV MTRF1L BRCC3 RPS23 RPS6 HSPA8 CSTF2 GSTK1 VPS29 PHGDH RAD21 RPS20 HNRNPR TPI1 STRIP1 MRPS30 LUC7L2 MTX2 RPS14 PPIA ANXA7 HELLS FASTKD2 COPG2 MCM7 KIF2C SDE2 PDCD6IP TKT MRPS9 CKAP5 STAT1 MED15 UPF1 HNRNPA1 SLC25A4 ILF3 FASTKD5 GPS1 TOR1AIP1 ERAL1 AHCY SDHB ANXA6 POLR2B NCKAP1 PSMD11 RPL10 RPS8 RPS11 C8orf82 LRRC59 PSMD1 ELOC PARP1 USP7 CAND1 SEC13 ACLY DDX3X NDUFS1 DNAAF5 HNRNPF MRPS31 PCBP3 PGD SERBP1 DARS2 TUBB CHORDC1 CTBP2 RBFA NDUFAF5 MRPL19 PFKM MID1 MRPL2 ESD PPIE RPL24 TP53 HNRNPH2 LARP4B OXCT1 MRPS24 RAB3GAP1 TBL2 VDAC3 DIS3 FAM114A2 DIAPH1 GRPEL1 PPA1 AKT1 PPP6R1 AASDHPPT NOC2L DDX18 ANLN FAHD1 PDP1 NUP50 DCTN4 EIF4G2 AIFM1 CS MRPS18C FARSB ACOT9 SNRPB EML4 HSPA1A DNM2 CCT8 NAA50 SMC2 LDHA YWHAZ PRDX6 JUP ALDH2 PCBP2 GAPDH ALDOA ANXA5 ATP6V1A IDH3G DPYSL3 RANBP2 COPB1 ZC3H15 TST CSNK2B RPL36 DDX19A SEC61A1 ZFP91 ABHD10 FTSJ3 CELF1 TUBA1C TRAP1 LARP1 SBDS PAICS GSTZ1 PRKDC BABAM2 HSPA4L MCCC2 SEC23IP DHCR24 ACSL3 HSP90AB1 RPS4X MRPL45 MTR POLG2 FMC1 EIF4G1 RPL28 CSE1L CUL3 TM9SF3 DHX36 ESYT1 PSME3 GSK3A MMAB EPRS1 RPL18A RPL36AL DUT LAS1L GUF1 TRMT61B NUP160 DDX5 CD2AP MYH10 IPO4 MRPL24 KRTAP5-2 PRKACA PABPC1 CLYBL OSTC CAPZB PEX3 HNRNPA0 MRPS34 YARS2 HSP90AA1 LANCL2 COMMD8 RPL10A THEM6 DDX21 MCM2 PYGL MTNAP1 CIAO1 HACL2 RCC2 CAD RPL5 ABRAXAS2 NOB1 MRPS5 BRAT1 EIF3E HUWE1 BMS1 PCBP1 EXOSC8 DMAC2L RPL9 HMCES PREP UBA3 ACADSB OAT PCCA MACROH2A1 CMAS TMLHE ATP6V0D1 RANGAP1 CHMP5 PRMT1 MRPS7 GLS AMOT COLGALT1 ATP5F1E ME2 RPL23 RPS3 TIMM50 HBS1L NDUFB9 AAK1 HAT1 NCDN PAK1 CDC73 XIAP BAZ1B FDFT1 CARM1 NNT PPIG RNPEP PDS5A PKN3 TXN RPL37A MKI67 NADK2 LARS2 NEK9 PAK2 XPO1 CPVL ANXA2 IARS2 XPOT THOC6 ACAT1 EIF3M NXT2 MTHFD1 PUS1 IDH2 MRI1 RNH1 CMTR1 PRPF19 UBA6 NONO PDHA1 MTREX NOP58 CCT4 PSMA4 ANKFY1 PRPF31 RPLP1 CLPTM1 ERCC6L POTEJ RPL14 APRT VARS1 DNM1L MPHOSPH8 HSD17B12 PARK7 PHIP MATR3 OSBP PKM RPS5 NKRF FXR1 RPL13A PYCR1 MDH2 DSP AAAS PLAA SLC25A5 NIPSNAP1 CCT7 PPP6R3 TWF2 EEF1A2 UBA5 PYCR2 QRSL1 CCZ1B XPO5 GPHN CUL4B EEF2 NAMPT IRS4 GSPT1 EZR DNAJC11 TRIP13 STOML2 SRSF1 ZYX RTCA CAP1 SF3B3 THOC3 MTIF2 POLD1 SNRNP40 STRAP AKAP1 EIF4A1 HDAC2 CPT2 RPL12 LIMD1 RAB7A DDX20 COPB2 TALDO1 LARS1 BLVRA GMPR2 RNF113A G6PD AP2B1 HNRNPU COX4I1 MCM6 COQ9 CAPZA2 EIF2S2 XRCC6 PMPCA GTF3C5 SNU13 STIM1 UBE2D3 MRPL21 MSH2 MACROD1 LRPPRC SHTN1 RAB3D NDUFAF4 ABCF1 TOP1 HK1 GLRX5 GLUD1 PPA2 NARS1

Column: media-4.xlsx-Golgi-Cys-LoC-CHX-gene
Caption: were performed in triplicates in HEK293T cells. All MS data can be found in **Table S3**
Genes (561): TCP1 PDE12 RPL23 ALDH18A1 AIMP2 ACLY SDHA ATXN2L PDHB NUP50 PRPF4 RUVBL2 RPS3 MCM7 DHX15 MCM5 TJAP1 IPO7 CNN2 RAC1 ETF1 MGST1 SLC19A1 ADAR PIK3C2A EIF2S1 GSK3A SND1 CUL4B RBM39 KRT1 FLNB TIMM50 ATP1A1 ANKRD17 EIF3M CPNE3 KIF2A ENO1 HNRNPA2B1 RPAP3 RPL3 TRAP1 SNRPB HNRNPL DDX3X THOC3 HSPA9 SNRNP200 SMPD4 CAND1 YWHAZ PGAM1 RPS27 CFL1 PFAS NOP56 YWHAQ FERMT2 EFHD2 CNN3 EXOSC8 SLC30A1 IARS1 DDX42 IDH3A DDX1 ATP2A2 SMU1 KPNA3 PRPF3 VPS37A APEX1 GAPDH CCT8 CCT7 MTHFD1L SUGT1 RBM17 GPS1 NOC2L CTTN ARCN1 SEMA4C AP1G1 DSP MRI1 CORO7 AHCY NHERF1 RPL10 LYPLA2 RPL18 CCT5 CACUL1 BLVRA NUMA1 CTNND1 NOP58 FLNA DHCR7 STIM2 PCBP3 SPART HSP90AB1 DSC2 PSMC5 TP53 SRSF1 MCM6 CAPN2 CRYZ GPR50 SNX3 HSD17B11 VIM DDX5 DHX30 UQCRC2 SNRPD3 DDX21 RHOA MPZL1 RHBDD3 PDLIM7 PIGR XPO1 MDH2 VCL PCBP1 ATIC IPO5 RAB7A EIF4E FAF2 ABCF1 UBE2M GABPA HSPA14 DYNC1LI1 STEAP3 RACK1 RPS11 SEC13 HSPA1A PYCR2 EIF4A1 SLK TUBA1C RPL27A MCM2 TTF2 RPL24 JPT2 MTHFD1 RPL9 RPS16 SNAP23 CTNNA1 FHL1 USP7 DDX39B NXT2 SAFB2 ITGB1 RAB21 KRT14 NUDT5 FASN EPRS1 CAD HNRNPA3 WDR83 ZC3HAV1 LONP1 PRKDC HNRNPU LTA4H RPL28 YARS1 BPNT1 MCAM MCM3 PSMC2 SSB PSMD13 ZRANB2 RPL34 PHGDH HNRNPM ITGA2 SEC23A ADD3 COMMD8 TLN1 TUBB1 GTF2A2 ANXA6 GSTP1 DPYSL3 RCC1 DDX6 KHSRP CCAR2 PAK1 RPL12 EPB41L2 MRE11 SNRPF HSD17B10 ETFA RAB23 HDLBP EEF1G PSMD1 VDAC1 CDC37 EFNB1 KARS1 CHERP GNAI3 UBE2D3 TPI1 PKN1 EIF3I KLC1 ACAT1 PLAA CORO1B CLIC1 PAK2 SF1 COPA MYO6 LRRC59 PA2G4 RPS2 EIF4G2 KIRREL1 ANXA7 GDI2 CSDE1 CCT3 GOSR1 RPS5 MDH1 RPS12 ASNS TOP2A CCT6A CD276 MPP1 RPL36 HNRNPR RPS20 ZYX GART RPS4X TNPO1 SEC23IP FXR1 FARSB PRKCI PRPF19 MAPK1 HSP90AA1 IST1 U2SURP HCFC1 PAICS GOPC HSPA4L PPP2R1A TOP2B SLC25A5 NDRG1 PLXNA1 PDHA1 DOCK7 DSG1 SYTL4 CMTR1 FKBP4 CD46 MCM4 STIM1 PPIA RPL4 CTPS1 UPF1 RPA1 TMF1 UMPS NSUN2 OSTC KPRP JAM3 BORCS5 GMPS TOR1AIP1 TFCP2 ACTB ADAM15 ILKAP PFN1 DUT RPL30 PRDX6 SLITRK5 SNX5 HAT1 BRCC3 XIRP1 VDAC2 ITGA6 PGK1 CSTF2 PCCA CEMIP2 DDX46 G6PD PMPCB HNRNPK PPIB HNRNPUL1 RPLP0 EIF2B1 DARS1 MRPL35 ABCE1 STX7 GNB2 WDR20 GPRIN1 SHB HADHA NAP1L1 AP2B1 VPS35 ESYT1 PLSCR3 COMT LRPPRC IRS4 PABPC1 GTPBP4 GAPDHS PTGES3 OCRL SNRPD2 AHCYL1 PAIP1 TSFM PSMD6 HSPD1 ZNF502 ACAT2 PEBP1 APBB1 TUBA1B PPIL1 H3-5 GLYR1 SUPT16H IPO4 SMARCC2 RNH1 ZFYVE16 ADSS2 PKM DDX19A UQCRC1 ELOC TMPO SF3B3 CNOT12 SMARCA5 TRIM32 U2AF2 TAGLN2 ANXA5 TXN PGD CSE1L DLG1 SNRNP40 ACBD3 TARS1 XRCC6 SAE1 HNRNPF HADHB KRT10 PCNA KNL1 TRMT10C CCT4 GSTM3 ATAD1 SRP54 DHX9 XPO5 RBM14 LIMD1 HELLS EPHA2 TXNDC9 MID1 VDAC3 NECTIN2 CS PC RPL32 NME2 ABCF2 PREP RECQL COPB1 PDCD6IP CXADR RPL5 SLC1A5 SCYL1 JAM2 ANXA2 CDC73 PRPF8 HMGCS1 NDUFS2 DSG2 TUBB8 EDC3 RPL18A UBA2 CLTC YKT6 CAPZB BABAM2 STIP1 GTF2I RPS21 EIF3E MACROH2A1 SLC3A2 SEC63 PDLIM1 RAN CC2D1A RPL13A HNRNPA1 KPNB1 SFPQ AMOT CSNK2B TBL2 ALDOA CORO1C RNPEP HK1 STUB1 RPS6 RARS1 CHMP5 RSL1D1 SRPRB TSN HSPA8 RPS15A NUP98 PTRH2 SLC25A1 LPCAT1 ARFRP1 HSDL2 AKAP1 TALDO1 MAP2K1 RPN1 F11R EEF2 GSPT1 SF3B1 PLS3 LEMD3 SH3GL1 STX5 SYMPK TOP1 NUP153 FUBP1 GORASP2 LDHA MOB4 PPP6R3 EIF3B NONO NUP93 BCAS3 NUDCD2 CCT2 AHSG RPSA DARS2 PPP1CC EEF1A1 RCC2 TARDBP NELFE POLR2B KPNA2 BRIX1 PARK7 LDHB RPS3A GNB1 ROR2 HSPH1 SFT2D3 RPS8 PARP1 SERBP1 MAP4 HSPA4 COPB2 NCBP1 PUF60 TUBB ASRGL1 JUP SLC25A4 IGF2R NARS1 PCBP2 HNRNPH2 RPL11 ELP4 NSDHL FSCN1 SRP9 KPNA6 RAP1B CACYBP IDH2 TCF12 EIF3D HSD17B12 SPRR1B MIF PRPS1 PRPF38A RPRD2 CHORDC1 STEEP1 NAMPT NOSIP XRCC5 RPL14 PDXDC1 EIF2S3 EIF4G1 DDX17

Column: media-4.xlsx-ER-Cys-LoC-CHX-gene
Caption: were performed in triplicates in HEK293T cells. All MS data can be found in **Table S3**
Genes (314): SERBP1 STX5 HNRNPA0 CHORDC1 RAB21 RPL14 EIF4A1 CCAR2 LRRC59 VIM DSP ATP1A1 AMOT GLS EIF3M RHOA MCM2 LPCAT1 RPL30 TPI1 OCIAD1 ALDH18A1 THEM6 ALG9 RPS16 LEMD3 UBE2D3 ZC3HAV1 NDUFAF7 MTHFD1 TPP2 TXN ATIC EEF1G RBM39 EIF2S3 UQCRC1 MRPL21 TAGLN2 NAMPT HSPA9 PDHB SLC25A5 RPS4X JPT2 NUDCD2 RPLP0 CDC37 YWHAQ DDX21 JUP TUBB YWHAZ VDAC2 STIM1 SRPRB PKM FLG2 PRAF2 MIF FKBP4 SURF4 EDC3 PCCA NARS1 HSPD1 RACK1 CERS4 MCM5 DDX39B MRE11 XIRP1 ECHS1 DOCK7 HNRNPL EEF2 CRYZ FASN RPL4 FHL1 DHRS7 PRDX6 FKBP8 PDHA1 RARS1 GSPT1 GMPS PAICS TCP1 HNRNPK DHX15 CCT5 SEC23IP PPP2R1A PGD KHSRP RPL10 CCT4 RPL34 RPS20 ZNF502 TRAP1 RPL12 IPO4 RAC1 RNH1 ATP2A2 TOR1AIP2 PEBP1 RPL13A NSDHL MDH2 RTN4 HSD17B12 TMPO UQCRC2 HSPA4L PDCD6IP HNRNPA1 PDLIM1 RPL18A DDX46 RAP1B AKAP1 VDAC1 GAPDH MTFR1 STIM2 RPL3 PCBP2 CCT3 LYPLA2 TALDO1 COPA CFL1 PRPF19 RPS3 PREB HSD17B10 KRT1 CSNK2B VDAC3 RPL5 NONO DHCR7 SSB CKB PGK1 RPL23 HNRNPM EMC8 DSG1 RPL11 G6PD ESYT1 RPN1 SNRPB CCT7 ATAD1 CTTN RPL27A RPS5 DDX1 HNRNPF VKORC1L1 SNRPD2 NUDT5 AHCY ATP5F1A RPS21 CLIC1 PRKDC MDH1 TUBA1B PPIA SHMT2 RPL24 ARCN1 SNRNP200 NOC2L ZYX TOR1AIP1 RPS3A COPB2 TNPO1 IGF2R SFT2D3 FLNA NME2 DLD PRPS1 HSPH1 EEF1A1 CTPS1 ACAT2 PGAM1 RAN ADSS2 SNRPF RPS12 DDX19A RPSA MTHFD1L CCT2 EIF3D ITGB1 UBA2 RPS27 PIGR ACAT1 RNPEP PGRMC2 PAK1 HADHA PCNA CORO7 GDI2 CCT8 RPS2 EIF3B CORO1C CISD2 SYTL4 FAF2 RNF121 HNRNPU FUBP1 YKT6 CDKAL1 UPF1 LDHB CACYBP TBL2 GART XRCC5 APEX1 FARSB PHGDH SPRR1B REEP5 DBT RPL36 MCM4 MCM6 LRPPRC DDX3X UBXN4 KPNB1 ACSL3 DDX5 LDHA TUBB1 GORASP2 KRT14 STBD1 PA2G4 CAND1 VAPB ACBD3 ALDOA KRT10 HSP90AB1 DHX9 NDC1 KPRP NOP56 DDX6 SLK RAB7A HSPA1A ACTB TUBA1C SLC25A4 TUBB8 OSTC FSCN1 DARS1 SRPRA PRPF3 ANP32B PC RPL18 XPO1 PARP1 RPS8 TMEM161A TMX1 CPOX PCBP1 GAPDHS RPS11 RAB18 HSP90AA1 RABL3 RPS6 SF3B1 STEEP1 TEX264 MCM3 ANKLE2 LSG1 ENO1 IPO5 GNAI3 ILKAP EI24 CNN3 RSL1D1 MAVS CLTC EPRS1 LONP1 ASNS CAMLG
